Gene lists read by software from the paper's tables and supplementary files (Rummagene). Names were converted to human gene symbols, whatever the organism studied; row order is not kept.

Genes (368): ACP1, ACSL3, ACSM3, ADAM10, ADAM12, ADCY1, AKAP7, ANXA10, AP4S1, APOC2, APOC4, ARFGEF2, ASPM, ATAD2, ATP13A3, ATP2B1, ATP6V0A2, AZIN1, B4GALT6, BARD1, BBS7, BET1, BIRC5, BRIP1, BTN2A1, BUB1, C17orf75, CALU, CAPZA2, CBX3, CCNA2, CCNB1, CCNE2, CCP110, CD164, CD1D, CD38, CD46, CD58, CDC27, CDC6, CDCA3, CDCA8, CDK1, CDK17, CDV3, CENPA, CENPE, CENPM, CENPN, CEP43, CEP55, CEP97, CETP, CHM, CITED1, CKS2, CLMN, COL11A1, COMMD8, COPA, CPD, CPOX, CR2, CRIPT, CXCL8, CYP2C19, DBT, DCBLD2, DCPH1, DCUN1D4, DHFR, DHX57, DLAT, DLGAP5, DNAJB4, DNAJB9, DNAJC10, DPH5, DPY19L1, DTL, DUSP6, E2F5, E2F8, ECT2, EDEM3, EDN3, ELOA2, EMC1, ENPP1, ENPP4, EPHA3, ERCC6L, ERLIN1, ERO1B, EXOC5, FABP4, FASTKD4, FCGR3A, FCGR3B, FERMT2, FIRRM, FNDC3A, FOLH1, FSBP, G3BP2, GABPB1, GABRA2, GAGE1, GAGE12B, GAGE12C, GAGE12D, GAGE12E, GAGE12F, GAGE12G, GAGE12H, GAGE12I, GAGE12J, GAGE13, GAGE2A, GAGE2B, GAGE2C, GAGE2D, GAGE2E, GAGE4, GAGE5, GAGE6, GAGE7, GAGE8, GART, GDF15, GEMIN2, GK, GLUD2, GNA13, GNS, GOLT1B, GPN3, GPR65, GRIA4, GSPT1, GSR, GTSE1, H2AC7, H3C1, H3C10, H3C11, H3C12, H3C2, H3C3, H3C4, H3C6, H3C7, H3C8, HBA1, HBA2, HDGFL3, HGF, HIPK3, HJURP, HMGA2, HMMR, HS2ST1, HSP90B1, HSPA13, HSPA8, IFRD1, IGF2BP3, IL13RA2, IL1RAP, INVS, ISG20, ITGA4, ITGA7, ITGB3, ITGB8, ITPR1, KCNAB2, KCNK2, KDELR2, KIF18A, KLHL5, KNTC1, KPNA4, LAMA1, LAMA4, LARP4, LBR, LGALS8, LIF, LIMK1, LMAN1, LMF2, LPGAT1, LRP12, LSM5, LY96, LYPD1, MAD2L1, MAGEA12, MAGEA2, MAGEA2B, MAGEA3, MAGEA6, MCL1, MCM10, ME2, MED13L, MEX3C, MKLN1, MLXIP, MME, MOB1A, MPHOSPH9, MRE11, MRPL42, MSANTD3-TMEFF1, MSH6, MTHFD2, MYBL1, MYEF2, MYL1, N4BP2L2, NCAPD3, NCAPG, NCAPH, NCF1, NDC80, NEDD4L, NEK2, NEMP1, NF2, NFYA, NNT, NPAS2, NRAS, NRP2, NUDT21, NUP155, NUP50, NUS1, NXPE3, NXT2, OGT, OLIG2, ORC2, ORC4, P2RX1, PAEP, PAPOLA, PBK, PCLAF, PDCD2, PDIA6, PDS5A, PDS5B, PEG10, PEX13, PGK1, PGM3, PHLPP2, PHTF2, PIGO, PIK3R3, PIP5K1A, PLCB1, PLEKHF2, PLK4, PLOD2, POLR1F, POPDC3, PPP1R12A, PRDX3, PRKACB, PRKAR1A, PRKCA, PRP4K, PSPH, PTP4A1, PUS7L, PYGB, RACGAP1, RAD51, RAD54B, RARRES1, RASGRF1, RBM15, RHEB, RNGTT, RPA3, RPE, RPEL1, RPS27L, RPS4Y1, RRM2, RRP12, RRP15, RRP7A, RTCA, SCAMP1, SCD, SEC23A, SEC23IP, SERPINA3, SFRP4, SGCB, SHCBP1, SKA1, SKAP2, SLC20A1, SLC26A2, SLC2A5, SLC33A1, SLC35F6, SLC38A6, SLC39A14, SLC5A3, SLC5A4, SMARCA5, SMC2, SMC4, SMIM8, SNAP23, SORT1, SPDL1, SPP1, SRSF1, ST6GAL1, STC1, STEAP1B, STIP1, SULF1, SYNJ1, SZRD1, TAF1A, TAF5, TBC1D9, TFG, TFPI2, TGM2, THAP1, TIMP3, TMEFF1, TMEM106B, TMEM106C, TMEM135, TMEM38B, TMPO, TNFRSF10B, TNIK, TOMM22, TOP2A, TOR1AIP1, TRAM1, TRIM23, TRPC1, TSN, TWF1, TYMS, UGT8, VEGFA, VNN2, VPS26C, WDHD1, WDR1, WSB1, YIPF4, ZWILCH
Column: 12916_2017_851_MOESM1_ESM.xls-S17-Unnamed_30

Genes (26): ABHD2, AKT3, APIP, ATP11A, CCDC93, CCT5, E2F7, ETV1, FCRL1, FPR2, GAS7, GDF15, IGF2BP2, LILRB1, MTHFD1L, MYO9B, NRP2, PDE4B, PRAME, PRKCA, SERPINE2, SPATA2, STARD13, TMEM177, TTC3, ZNF697
Column: 12916_2017_851_MOESM1_ESM.xls-S17-Unnamed_31

Genes (127): ADIRF, AHNAK, ALDH2, ALOX12, ANK2, ANXA2, ANXA9, AOPEP, APCDD1, ASCL2, AXIN2, BAIAP2, BMP7, C11orf52, CAMKMT, CDC50B, CDCP1, CDKL2, CDYL, CELSR1, CFAP251, CHMP4C, CLDN5, CLIC3, CLXN, COL24A1, CORIN, CYB5R2, CYP26B1, CYP4X1, DPP6, DSP, EFNB2, EFS, ELOVL7, EMX2, ENTPD3, EPAS1, EPHX3, EPN2, ESR1, FCGBP, FGFR2, FLRT2, FOXQ1, FRZB, FZD10, GABRB1, GALNT3, GATA3, GCK, GIPC2, GJA1, GJB2, GRHL2, GSTO2, HES5, HLF, HOXA7, HOXA9, ID1, IFNLR1, IRX5, JUP, KCTD1, KCTD15, KRT27, LAMA3, LAMC2, LIPC, LRRC1, LYSMD4, MAB21L2, MAL, MAL2, MALL, MAPK13, METRNL, MPZL2, NET1, NFIX, NMNAT3, NMU, NTN1, NTRK2, NUAK1, OCA2, OSR2, OVOL1, PLEKHA7, PLEKHG3, PON3, PPP1R13L, PPP1R3C, PTN, PTPRS, RASGEF1C, RASSF10, RBP1, RNH1, RORA, SFRP2, SGPP2, SH3D19, SH3PXD2A, SH3YL1, SLC38A1, SMPD3, SORBS1, SPATA18, SPTSSB, STMN2, TACC2, TACSTD2, TBX1, TCEA3, TFAP2B, THRB, TMEM125, TMEM25, TNFSF10, TOLLIP, TSPYL5, TWIST2, WNT3, ZFYVE21, ZNF750
Column: 12916_2017_851_MOESM1_ESM.xls-S18-Table_S18_Gene_list_of_hypermethylated_downregulated_and_hypomethylated_upregulated_genes

Genes (72): A2M, ABHD2, ACOT7, AKT3, APBB1IP, APIP, ATP11A, BST2, BUB1, C1QB, C3AR1, CCDC93, CCR1, CCT5, CD28, CD5L, CD86, CHST11, CTHRC1, E2F7, ETV1, FCRL1, FCRL5, FMN2, FMNL3, FPR2, GAS7, GDF15, HAVCR2, IGF2BP2, LCP2, LEPROTL1, LILRB1, LILRB2, LY96, MAP4K4, MARCHF1, MELTF, MSR1, MTHFD1L, MYO9B, NAV2, NRP2, PARP1, PDE4B, PHACTR1, PHTF2, PRAME, PRKCA, PTPRC, RUNX2, S100A1, SALL1, SEMA3B, SERPINE2, SLC20A1, SLC25A13, SLC26A4, SPATA2, SRSF7, STARD13, STARD3NL, TBC1D31, TBC1D7, THBS4, TLR4, TMEM177, TMEM230, TNS3, TTC3, ZNF229, ZNF697
Column: 12916_2017_851_MOESM1_ESM.xls-S18-Unnamed_1

Genes (128): ADIRF, AHNAK, ALDH2, ALOX12, ANK2, ANXA2, ANXA9, AOPEP, APCDD1, ARHGEF37, ASCL2, AXIN2, BAIAP2, BMP7, C11orf52, CAMKMT, CDC50B, CDCP1, CDKL2, CDYL, CELSR1, CFAP251, CHMP4C, CLDN5, CLIC3, CLXN, COL24A1, CORIN, CYB5R2, CYP26B1, CYP4X1, DPP6, DSP, EFNB2, EFS, ELOVL7, EMX2, ENTPD3, EPAS1, EPHX3, EPN2, ESR1, FCGBP, FGFR2, FLRT2, FOXQ1, FRZB, FZD10, GABRB1, GALNT3, GATA3, GCK, GIPC2, GJA1, GJB2, GRHL2, GSTO2, HES5, HLF, HOXA7, HOXA9, ID1, IFNLR1, IRX5, JUP, KCTD1, KCTD15, KRT27, LAMA3, LAMC2, LIPC, LRRC1, LYSMD4, MAB21L2, MAL, MAL2, MALL, MAPK13, METRNL, MPZL2, NET1, NFIX, NMNAT3, NMU, NTN1, NTRK2, NUAK1, OCA2, OSR2, OVOL1, PLEKHA7, PLEKHG3, PON3, PPP1R13L, PPP1R3C, PTN, PTPRS, RASGEF1C, RASSF10, RBP1, RNH1, RORA, SFRP2, SGPP2, SH3D19, SH3PXD2A, SH3YL1, SLC38A1, SMPD3, SORBS1, SPATA18, SPTSSB, STMN2, TACC2, TACSTD2, TBX1, TCEA3, TFAP2B, THRB, TMEM125, TMEM25, TNFSF10, TOLLIP, TSPYL5, TWIST2, WNT3, ZFYVE21, ZNF750
Column: 12916_2017_851_MOESM1_ESM.xls-S21-Unnamed_1

Paper: PMC5458482 (part 7 of 7)
